Paper: PMC12603789
Gene lists read by software from the paper's tables and supplementary files (Rummagene). Names were converted to human gene symbols, whatever the organism studied; row order is not kept.

Column: ALZ-21-e70885-s002.pdf-9-Transcription
Genes (8): SOX18, OSR1, HIC1, ATOH8, GLIS2, PRRX2, AEBP1, PRRX1
